Paper: PMC10838401
Gene lists read by software from the paper's tables and supplementary files (Rummagene). Names were converted to human gene symbols, whatever the organism studied; row order is not kept.

Column: v1.xml-Table-Mutation
Genes (13): ASXL1 CDH1 FGFR2 NOTCH1 NOTCH2 NTRK3 PMS2 POLE PRKN SMARCA4 SPEN TSC2 ZNF217
